Gene lists read by software from the paper's tables and supplementary files (Rummagene). Names were converted to human gene symbols, whatever the organism studied; row order is not kept.

Genes (227): ABCA4, ABCA5, ACP3, ADCY6, ADGRG2, AJUBA, AK1, ALCAM, ALDH1A1, ALDH5A1, AMOTL2, AMPD3, ARHGAP29, ARHGAP5, ARHGAP6, ARHGEF28, ART4, ASPA, B3GALT1, BCL3, BCL6, BHLHE40, BLTP3B, BMP4, BMPR1A, C4B, CALML4, CAMKK1, CAPS2, CARD10, CASP12, CAVIN2, CBR3, CCBE1, CCNJ, CD302, CD38, CD55, CDCP1, CITED2, CLCA1, CLDN5, CLEC1A, CLEC7A, CLU, COL16A1, COQ8A, CPD, CPNE8, CTSE, CTSW, CTTNBP2NL, CXCR4, CYB561, CYP11A1, CYP26B1, CYSLTR2, CYTIP, DDR1, DENND5B, DHRS3, DHX40, DOCK9, DSG2, DUSP4, EHD3, ENPP5, EPAS1, EPCAM, EPDR1, EPHX1, ETS1, EVC2, EXOC3L2, EXOC6B, EYA4, EZH1, FADS3, FAM169A, FAP, FAT1, FFAR2, FHDC1, FHL1, FYB1, GADD45G, GALNT6, GCA, GDA, GEM, GHR, GPLD1, GPR146, GPR183, GPR4, GPRIN2, GSTM2, HOMER1, HOXB3, HOXB5, ID2, IL22RA2, IL6ST, IRF6, ISCA1, ITGA6, ITGB3, JAG1, JAM2, KCNK6, KDR, KIAA1217, KIF21A, KLHL4, LAMP2, LDHD, LPAR6, LPL, LSR, LUZP1, MAB21L2, MAF, MAPK12, MARVELD2, MATN4, MEF2C, MINDY1, MLLT3, MMP14, MMRN1, MUC1, MYLK, MYOF, MYOM1, NABP1, NAV1, NCKAP1, NDRG1, NEO1, NPDC1, NRG4, NT5C3A, NTF3, NUDT10, NUPR1, NXNL2, OCLN, OSMR, OXR1, PAK6, PAWR, PBX3, PCDHB16, PCLO, PDGFD, PERP, PFN2, PGR, PIK3R1, PIM2, PIP5K1B, PKP2, PLCL1, PLEK, PLK2, PLSCR1, PLSCR2, PPP1R16B, PRCP, PRKD1, PRNP, PROS1, PRTN3, PTGER3, PTGER4, PTPRK, RAB40B, RAMP2, RARB, RBM19, RBPMS2, RDH10, RHOJ, RIPK4, RORB, RPS6KA3, RUNX1T1, S100A6, SAT1, SBF2, SCD, SDC4, SELP, SEMA7A, SFRP1, SGK1, SLAMF1, SLC6A15, SLC7A7, SNX24, SOCS3, ST3GAL1, ST3GAL6, STXBP4, SULT1A1, SYNM, TACSTD2, TBC1D8, TC2N, TDRD9, TGM2, THBD, TLCD4, TM4SF1, TMEM158, TMTC2, TNFAIP2, TNFSF10, TRIM47, TRPC1, VLDLR, VMP1, VWF, WWP2, WWTR1, XDH, YPEL2
Column: mmc3.xlsx-Sheet1-Aged_HSC_marker
Caption: Table S3

Genes (108): ANTXR2, ANXA2, AP1S2, ARHGAP15, ARHGAP30, ARMCX4, ATIC, BAZ1B, BMPR2, CAMK1D, CCNE2, CD34, CD37, CDC6, CDCA2, CDCA5, CDCA8, CDKN1B, CDT1, CENPK, CENPN, CEP350, CERKL, CFP, CHEK1, CNTRL, COL4A1, COL4A2, COTL1, CREBBP, CSF2RB, CTR9, DNMT3A, DNMT3B, DSCC1, EBI3, ECT2, EFCAB7, EIF4G1, ESPL1, GATA1, HIF1A, HMGA2, HNF4A, IL15, JAKMIP1, KCTD14, KIF23, KLF1, KNL1, KNTC1, KPNA4, LGALS1, LHFPL2, LIG1, LRR1, LST1, MAP2K7, MCM5, MELK, MGST1, MLEC, MMP2, MPO, MTHFD2, NCAPG, NCF1, NCF4, NEDD4, NRK, OTULINL, P2RY14, PANK1, PHLDB2, PLAC8, PLK4, PLXDC2, PNN, POLE2, PRIM1, PTGR1, RAD51AP1, RAD54L, RASSF4, RBM5, RGS7BP, RHOBTB3, RNASE6, RNF220, RNPEP, SATB1, SELL, SGO1, SH2D5, SLC22A3, SOCS2, SYCE2, SYK, SYNCRIP, TENT5A, TIMELESS, TM6SF1, TNFRSF13C, TP53, TPX2, TXNRD1, UBTF, VCAM1
Column: mmc3.xlsx-Sheet1-Young_HSC_marker
Caption: Table S3

Paper: PMC8065231
